Source: Rummagene, which extracts columns of genes from supplementary tables. Genes are given as human symbols even where the study used another organism, and not in the table's order.

Genes (15): PLK4, ZMYND15, TEX11, NR5A1, NANOS1, TAF4B, HSF2, USP9Y, TEX15, MEIOB, SYCP3, KLHL10, SOHLH1, SYCE1, RHOXF2
Column: AJA-23-24.nxml--Gene
Caption: **Table 1**  Genes whose mutations cause spermatogenic failure characterized by decreased sperm numberNR5A1SYCP3ZMYND15TAF4BTEX11NANOS1PLK4MEIOBSYCE1USP9YSOHLH1RHOXF2TEX15HSF2KLHL10

Genes (9): TEX11, TEX15, USP9Y, SOHLH1, MEIOB, NR5A1, PLK4, ZMYND15, KLHL10
Column: AJA-23-24.nxml--Gene_isoform_inheritance
Caption: **Table 1**  Genes whose mutations cause spermatogenic failure characterized by decreased sperm numberNR5A1SYCP3ZMYND15TAF4BTEX11NANOS1PLK4MEIOBSYCE1USP9YSOHLH1RHOXF2TEX15HSF2KLHL10

Paper: PMC7831827
